Paper: PMC2699851
Gene lists read by software from the paper's tables and supplementary files (Rummagene). Names were converted to human gene symbols, whatever the organism studied; row order is not kept.

Column: zdb1550.nxml--Unnamed_0
Caption: marked proinflammatory phenotype associated with increased expression of cytokines and chemokines (Tables 1 and **2**)  Effect of TNF-α, IL-6, and resistin on gene expression in undifferentiated human preadipocytesMeanIL-6IL-8MCP-1SAA1SAA2ICAMMMP7TLR2TLR4
Genes (7): MMP7 CCL2 SAA2 IL6 SAA1 TLR2 TLR4
